Paper: PMC11425086
Gene lists read by software from the paper's tables and supplementary files (Rummagene). Names were converted to human gene symbols, whatever the organism studied; row order is not kept.

Column: MGG3-12-e70015-s001.docx-0-Disease
Genes (11): PLA2G6, FA2H, XPR1, WDR45, SLC20A2, PDGFRB, KARS1, VPS13A, COASY, PDGFB, PANK2

Column: MGG3-12-e70015-s001.docx-0-Gene
Genes (18): COASY, ATP13A2, CP, PDGFRB, XPR1, PLA2G6, SLC20A2, DCAF17, WDR45, PANK2, FTL, C19orf12, PDGFB, SPR, PRNP, XK, VPS13A, FA2H

Column: MGG3-12-e70015-s001.docx-0-Disease_1
Genes (16): GCH1, PRRT2, ANO3, TH, PNKD, ATP1A3, COL6A3, SLC2A1, GNAL, SGCE, THAP1, PRKRA, HPCA, TOR1A, TAF1, TUBB4A

Column: MGG3-12-e70015-s001.docx-0-Gene_1
Genes (18): HPCA, TOR1A, SLC2A1, TAF1, TH, TUBB4A, CACNA1B, COL6A3, KCTD17, THAP1, PNKD, ATP1A3, SGCE, GNAL, PRKRA, PRRT2, ANO3, GCH1

Column: MGG3-12-e70015-s001.docx-0-Gene_2
Genes (18): SLC30A10, DDC, ATP7B, TUBB4A, SLC19A3, PCCB, ADCY5, SLC6A3, ACAT1, GCDH, HPRT1, MMUT, PTS, KIF1C, QDPR, TIMM8A, GLB1, PCCA
